Paper: PMC13550540
Source: Rummagene, which extracts columns of genes from supplementary tables. Genes are given as human symbols even where the study used another organism, and not in the table's order.

Column: v1.xml-Table_9-Case; v1.xml-Table_10-Case
Genes (10): C12orf57 C2 C9 C4A C3 C7 SUPT20H PLAC8 C5 C6
